Gene lists read by software from the paper's tables and supplementary files (Rummagene). Names were converted to human gene symbols, whatever the organism studied; row order is not kept.

Genes (5): CFTR, GRIA1, TRPM1, SLC4A5, SLCO2A1
Column: main.nxml-Table_2-Gene_Name_Primer_sequence_5ʹ-3ʹ

Paper: PMC12357088
